Paper: PMC11456803
Gene lists read by software from the paper's tables and supplementary files (Rummagene). Names were converted to human gene symbols, whatever the organism studied; row order is not kept.

Column: HEM3-8-e70024-s001.xlsx-ST3-Supplementary_Table_3_Genes_and_genomic_regions_included_in_the_B-cell_malignancy-oriented_targeted_sequencing_panel
Genes (115): ACTB, ARID1A, ARID1B, ARID5B, ATM, ATP10A, B2M, BCL10, BCL2, BCL6, BCL7A, BCOR, BRAF, BTG1, BTG2, BTK, CARD11, CCND3, CD274, CD36, CD58, CD70, CD79A, CD79B, CD83, CDC50A, CDKN2A, CDKN2B, CIITA, CREBBP, CSF1R, CXCR4, DDX3X, DIS3, DTX1, DUSP2, EBF1, EP300, ETS1, ETV6, EZH2, FAS, FBXW7, FOXO1, GNA13, GNAI2, HVCN1, ID3, IRF2BP2, IRF4, IRF8, ITPKB, JUNB, KLHL14, KLHL6, KMT2D, KRAS, MALT1, MAML1, MAP2K1, MAPK1, MCL1, MEF2B, MFHAS1, MYC, MYD88, NFKBIA, NFKBIE, NFKBIZ, NOTCH1, NOTCH2, NRAS, OSBPL10, P2RY8, PARP2, PAX5, PCBP1, PIK3CA, PIK3CD, PIK3R1, PIM1, PLCG2, POU2AF1, POU2F2, PRDM1, PRKCB, PTEN, PTPRD, REL, RHOA, RRAGC, S1PR1, S1PR2, SETD1B, SETD2, SF3B1, SGK1, SMARCA4, SOCS1, SPEN, SPIB, STAT3, STAT6, TBL1XR1, TCF3, TET2, TMSB4X, TNFAIP3, TNFRSF14, TNIP1, TOX, TP53, XBP1, XPO1, ZEB2

Column: HEM3-8-e70024-s001.xlsx-ST7-Unnamed_5
Genes (90): ACTB, ARID1A, ARID1B, ARID5B, ATM, B2M, BCL10, BCL2, BCL6, BCOR, BRAF, BTG1, BTG2, BTK, CARD11, CCND3, CD36, CD58, CD70, CD79A, CD79B, CD83, CDC50A, CDKN2A, CDKN2B, CIITA, CREBBP, DIS3, DTX1, EP300, ETS1, ETV6, FAS, FBXW7, GNAI2, ID3, IRF2BP2, IRF4, IRF8, ITPKB, KLHL14, KLHL6, KMT2D, KRAS, MALT1, MAML1, MAPK1, MCL1, MEF2B, MFHAS1, MYC, MYD88, NFKBIA, NFKBIE, NFKBIZ, NOTCH1, NOTCH2, OSBPL10, P2RY8, PAX5, PIK3CA, PIK3CD, PIM1, PRDM1, PRKCB, PTEN, PTPRD, REL, RHOA, SETD1B, SETD2, SF3B1, SMARCA4, SOCS1, SPEN, SPIB, STAT3, STAT6, TBL1XR1, TCF3, TET2, TMSB4X, TNFAIP3, TNFRSF14, TNIP1, TOX, TP53, XBP1, XPO1, ZEB2

Column: HEM3-8-e70024-s001.xlsx-ST14-Supplementary_Table_14_Comparison_of_gene_mutation_frequencies_in_TLBCL_versus_PCNSL_The_two_series_were_compared_only_in_genes_altered_in_at_least_8_cases
Genes (109): ABCA7, ACTB, ARID1A, ARID1B, ARID5B, ATM, B2M, BCL10, BCL2, BCL6, BCL7A, BCOR, BRAF, BTG1, BTG2, BTK, CARD11, CCND3, CD36, CD58, CD70, CD79A, CD79B, CD83, CDC50A, CDKN2A, CIITA, CREBBP, CXCR4, DIS3, DTX1, DUSP2, EBF1, EP300, ETS1, ETV6, FAS, FBXW7, FOXO1, GNA13, GNAI2, ID3, IRF2BP2, IRF4, IRF8, ITPKB, JUNB, KLHL14, KLHL6, KMT2C, KMT2D, KRAS, MALT1, MAML1, MAPK1, MCL1, MEF2B, MFHAS1, MYC, MYD88, NFKBIA, NFKBIE, NFKBIZ, NOTCH1, NOTCH2, OSBPL10, P2RY8, PARP2, PAX5, PCBP1, PIK3CA, PIK3CD, PIM1, PLCG2, POU2AF1, POU2F2, PRDM1, PRKCB, PRKDC, PTEN, PTPRD, REL, RHOA, RRAGC, SETD1B, SETD2, SF3B1, SGK1, SMARCA4, SOCS1, SPEN, SPIB, SPTBN5, STAT3, STAT6, SYK, TBL1XR1, TCF3, TET2, TMSB4X, TNFAIP3, TNFRSF14, TNIP1, TNIP2, TOX, TP53, XBP1, XPO1, ZEB2
